Paper: PMC11603063
Gene lists read by software from the paper's tables and supplementary files (Rummagene). Names were converted to human gene symbols, whatever the organism studied; row order is not kept.

Column: 41514_2024_183_MOESM1_ESM.pdf-3-Ensembl_ID
Genes (686): ABCA7, ABCB11, ACAA1, ACADSB, ACKR4, ACO2, ACOT11, ACSS2, ACTG1, ADCY2, ADCY5, ADRM1, AGPAT3, AGT, AIFM1, AKAP19, AKT3, ALDH5A1, ALDH6A1, ALPK3, AMIGO2, ANAPC15, ANGPTL5, ANK1, ANK2, ANK3, ANKH, ANKIB1, ANKRD12, ANKRD23, ANO8, ANTXR2, ANXA1, ANXA5, AP2B1, APIP, APTX, AQP3, ARHGAP4, ARHGDIB, ARIH1, ARK2C, ARK2N, ARPC5, ASIC4, ASPN, ASXL2, ATG4C, ATP10B, ATP5F1D, ATP8B3, ATPAF1, B4GALNT1, BACE2, BBS12, BBS5, BDH1, BEND6, BEX5, BGN, BHLHE41, BLTP3A, BMS1, BNIP3L, BRAF, BRAP, BRD8, BTBD1, BTBD2, C10orf143, C1orf226, C8orf48, CA4, CACUL1, CADM2, CALCOCO2, CALCRL, CALHM2, CAMK2B, CAND2, CAP1, CARF, CASP1, CASP7, CATSPERG, CBX3, CC2D2A, CCDC80, CCDC92, CCL13, CCND2, CCR7, CD14, CD151, CD200, CD79A, CD9, CD93, CD99, CDC37, CDC50B, CDH22, CDKL5, CELSR1, CEP192, CERCAM, CFH, CGNL1, CHCHD10, CHCHD3, CHCHD4, CHID1, CHL1, CHRNA3, CHRNB1, CIAO3, CILK1, CKAP5, CKMT2, CKS2, CLCN2, CLEC10A, CLEC12A, CLEC4A, CLIC1, CLIC2, CLIC5, CLIP1, CLTCL1, CMTM3, CMYA5, CNN3, CNOT1, CNOT4, CNPY3, COL14A1, COL23A1, COMMD3-BMI1, COMTD1, COQ10A, COQ3, COQ9, COX10, CPAMD8, CPT2, CPTP, CPVL, CREB3L1, CREG1, CRISPLD1, CRLF1, CRLF3, CSK, CSNK1G2, CSTA, CTSF, CTSO, CTSZ, CXCR4, CYBA, CYBC1, CYP1B1, CYP27C1, CYP46A1, DCAF11, DCAF5, DCAF8, DCN, DDOST, DECR1, DENND4A, DESI1, DEXI, DIRAS1, DLG3, DMPK, DNAJC3, DNAJC5G, DNAJC7, DOCK8, DPH6, DRC11, DSP, DTL, DUX4, DYNC1H1, ECM1, ECSCR, EDNRB, EEF1B2, EEF1D, EMCN, ENOX1, ENTPD1, EPHA10, ERBB3, ESM1, ESYT2, EVI2A, EVI5L, EXPH5, EXTL3, F2RL1, FAM114A1, FAM135B, FAM222A, FANCB, FAP, FBXL4, FCGR3B, FCN1, FCRL5, FHOD3, FILIP1, FLNC, FLRT1, FMOD, FOXC2, FRK, FRMPD1, FSBP, FTL, FXYD6, FYN, G3BP1, GABARAPL1, GALM, GAS7, GCSAM, GEM, GEMIN5, GFOD1, GLCE, GLIPR1, GLT8D2, GMFG, GNA11, GNAI3, GNG12, GNL1, GNL2, GOLGA4, GOLGA6L26, GOT2, GPR183, GPT, GPX3, GPX8, GSN, GTF2A1L, GUCY1A1, H2AC11, H2AC12, H2AC17, H2AC8, H2BC10, H2BC11, H2BC12, H2BC5, HACD4, HCK, HDDC2, HGF, HIF1AN, HIPK2, HLA-C, HLA-DRA, HLCS, HMOX1, HOXB3, HPGDS, HSPA12B, HTR2B, HYAL1, HYDIN, ICA1, ID3, IFI27L1, IFT52, IGF1, IGF2R, IGFBP7, IGFN1, IGHMBP2, IGLL5, IL12RB1, IL33, IMPA2, IMPDH2, INKA2, INTS2, IP6K3, IQCK, IRAK1BP1, IREB2, IRF2BP2, ISLR2, ITGB1BP2, ITGB7, ITM2B, ITPK1, IWS1, JCHAIN, KANTR, KATNAL2, KCNA7, KCNJ12, KCTD12, KIAA1191, KIF18B, KIF1C, KIT, KLF3, KLHL31, KLHL34, KLHL4, KPNA6, KYNU, LAMB1, LAMP1, LCN10, LDB3, LDHD, LDLRAP1, LEPR, LETM2, LGALS9, LGI4, LHFPL2, LHFPL6, LILRA6, LMBR1, LMO2, LRATD1, LRFN4, LRRC2, LRRFIP2, LXN, LYZ, MAGEH1, MAMDC2, MAML1, MAN1C1, MAN2B1, MANBA, MAP4, MAPT, MAST2, MASTL, MB21D2, MBD2, MBTPS2, MCCC2, MDFIC, MED13, MEDAG, MFAP2, MFAP4, MFN1, MFN2, MGP, MIA3, MIER2, MIF, MIMS1, MINDY3, MLEC, MMP24OS, MMUT, MRAP2, MRPL27, MRPS18B, MRPS30, MSC, MSRB2, MTARC2, MTHFD1, MXI1, MYH14, MYL6, MYPN, MZB1, NAA25, NAALADL1, NACC2, NALF2, NCEH1, NCF2, NCF4, NCKAP1, NDUFS1, NDUFS6, NDUFV1, NEBL, NECAP2, NHERF2, NHSL2, NINJ2, NLRP12, NLRX1, NMNAT1, NNT, NOP16, NPAS2, NPC2, NPIPB11, NPIPB6, NQO1, NREP, NSUN3, NSUN4, NT5DC2, NUPR1, OGDH, OMD, OPA1, ORC6, OXCT1, P2RY2, P4HA1, P4HA2, PACSIN3, PAK2, PALLD, PALM, PATJ, PCCB, PCDH7, PCDHAC1, PCLO, PCNX1, PCOLCE, PCOLCE2, PCYT1A, PDE5A, PDHB, PDHX, PDIA4, PDP1, PEX5, PFKFB2, PGLS, PLAT, PLPP5, PMPCA, PNMA2, POF1B, POLR1A, POLR3H, POSTN, POU6F1, PPARGC1A, PPARGC1B, PPIB, PPM1K, PPP1R14B, PPP1R3F, PRCP, PRELID1, PRKAG2, PRKD3, PRMT1, PROB1, PRRT1, PTCD3, PTGER2, PTGER4, PTHLH, PTK7, PTP4A3, PTPN5, PUDP, PVR, PXDC1, PYCARD, QARS1, QPCT, R3HDM1, RAB11FIP1, RAB31, RAB34, RAB3A, RAB5C, RABL2A, RACK1, RASSF2, RBMX, RELL1, RELN, RERGL, RETREG3, RIN1, RNASE4, RNF157, RNF19B, RNF40, RNF8, RPL13, RPL18A, RPL23, RPL29, RPL3, RPL3L, RPL7, RPL7A, RPLP0, RPS15, RPS19, RPS3, RPS8, RPS9, RTL9, S100A11, S100A4, S100A8, S100A9, SALL1, SAR1B, SASS6, SBK3, SCUBE3, SDCCAG8, SDHA, SEC14L6, SEC24D, SELL, SEMA3A, SERP1, SERPINA1, SERPINB1, SERPINE2, SERPINF1, SERPINH1, SERTAD4, SESN3, SGPP2, SGTA, SHISA9, SHROOM3, SIK3, SKAP2, SKIC2, SLC10A3, SLC12A5, SLC22A15, SLC25A22, SLC25A23, SLC2A4, SLC30A3, SLC35F1, SLC37A2, SLC38A1, SLC41A1, SLC66A3, SMC2, SMG6, SMIM14, SMNDC1, SMOC1, SMPD4, SMYD1, SNCAIP, SNN, SNX2, SNX22, SORT1, SOX13, SPAG4, SPRED3, SPRYD4, SPSB1, SRPX2, SS18, SSR2, STARD7, STIP1, STRIP2, SUCLA2, SULF2, SULT1C2, SURF4, SYNE1, SYNPO, SYNPO2, TAB3, TAFA2, TAGLN2, TARS1, TASOR, TBKBP1, TBXA2R, TCEAL2, TCF3, TCP11L2, TEAD3, TEX2, TFF3, TFPI2, THOC5, TIMM17A, TIMP1, TLR4, TM7SF3, TMEM11, TMEM143, TMEM176A, TMEM176B, TMEM35B, TMEM87A, TMEM87B, TMEM91, TMEM94, TMSB10, TMSB4X, TNFRSF1B, TNFRSF4, TNNI1, TOMM40, TRIM47, TRIM54, TSC2, TSPAN17, TTC3, TTC39A, TUBG1, TUG1, TULP3, TULP4, TXNDC5, TXNL4B, UBA52, UBAC1, UBAP2L, UBE2J1, UBN2, UBP1, UBR3, USP10, USP5, USP54, USP7, VDAC1, VDR, VIM, VNN1, VNN2, VPS29, VPS8, VSIG10L, VTI1B, VWA5A, VXN, WDR31, WDR43, WDR62, WWP2, WWTR1, XBP1, XPO5, XPO7, XRN1, YPEL5, ZBTB5, ZC3H12C, ZDHHC20, ZFAND3, ZFAND4, ZFP3, ZFP36L1, ZFPM2, ZKSCAN2, ZNF106, ZNF138, ZNF141, ZNF41, ZNF491, ZNF596, ZNF629, ZNF691, ZNF800, ZNF808, ZNF841, ZNF865, ZNG1A, ZNG1F, ZSCAN16

Column: 41514_2024_183_MOESM1_ESM.pdf-3-Symbol
Genes (690): ABCA7, ABCB11, ACAA1, ACADSB, ACKR4, ACO2, ACOT11, ACSS2, ACTG1, ADCY2, ADCY5, ADRM1, AGPAT3, AGT, AHRR, AIFM1, AKAP19, AKT3, ALDH5A1, ALDH6A1, ALPK3, AMIGO2, ANAPC15, ANGPTL5, ANK1, ANK2, ANK3, ANKH, ANKIB1, ANKRD12, ANKRD23, ANO8, ANTXR2, ANXA1, ANXA5, AP2B1, APIP, APTX, AQP3, ARHGAP4, ARHGDIB, ARIH1, ARK2C, ARK2N, ARPC5, ASIC4, ASPN, ASXL2, ATG4C, ATP10B, ATP5F1D, ATP8B3, ATPAF1, B4GALNT1, BACE2, BBS12, BBS5, BDH1, BEND6, BEX5, BGN, BHLHE41, BLTP3A, BMS1, BNIP3L, BRAF, BRAP, BRD8, BTBD1, BTBD2, C10orf143, C1orf226, C8orf48, CA4, CACUL1, CADM2, CALCOCO2, CALCRL, CALHM2, CAMK2B, CAND2, CAP1, CARF, CASP1, CASP7, CATSPERG, CBX3, CC2D2A, CCDC80, CCDC92, CCL13, CCND2, CCR7, CD14, CD151, CD200, CD79A, CD9, CD93, CD99, CDC37, CDC50B, CDH22, CDKL5, CELSR1, CEP192, CERCAM, CFH, CGNL1, CHCHD10, CHCHD3, CHCHD4, CHID1, CHL1, CHRNA3, CHRNB1, CIAO3, CILK1, CKAP5, CKMT2, CKS2, CLCN2, CLEC10A, CLEC12A, CLEC4A, CLIC1, CLIC2, CLIC5, CLIP1, CLTCL1, CMTM3, CMYA5, CNN3, CNOT1, CNOT4, CNPY3, COL14A1, COL23A1, COMMD3-BMI1, COMTD1, COQ10A, COQ3, COQ9, COX10, CPAMD8, CPT2, CPTP, CPVL, CREB3L1, CREG1, CRISPLD1, CRLF1, CRLF3, CSK, CSNK1G2, CSTA, CTSF, CTSO, CTSZ, CXCR4, CYBA, CYBC1, CYP1B1, CYP27C1, CYP2D7, CYP46A1, DCAF11, DCAF5, DCAF8, DCN, DDOST, DECR1, DENND4A, DESI1, DEXI, DIRAS1, DLG3, DMPK, DNAJC3, DNAJC5G, DNAJC7, DOCK8, DPH6, DRC11, DSP, DTL, DUX4, DYNC1H1, ECM1, ECSCR, EDNRB, EEF1B2, EEF1D, EMCN, ENOX1, ENTPD1, EPHA10, ERBB3, ESM1, ESYT2, EVI2A, EVI5L, EXPH5, EXTL3, F2RL1, FAM114A1, FAM135B, FAM222A, FANCB, FAP, FBXL4, FCGR3B, FCN1, FCRL5, FHOD3, FILIP1, FLNC, FMOD, FOXC2, FRK, FRMPD1, FSBP, FTL, FXYD6, FYN, G3BP1, GABARAPL1, GALM, GAS7, GCSAM, GEM, GEMIN5, GFOD1, GLCE, GLIPR1, GLT8D2, GMFG, GNA11, GNAI3, GNG12, GNL1, GNL2, GOLGA4, GOT2, GPR183, GPT, GPX3, GPX8, GSN, GTF2A1L, GUCY1A1, H2AC11, H2AC12, H2AC17, H2AC8, H2BC10, H2BC11, H2BC12, H2BC5, HACD4, HCK, HDDC2, HGF, HIF1AN, HIPK2, HLA-C, HLA-DRA, HLCS, HMOX1, HOXB3, HPGDS, HSPA12B, HTR2B, HYAL1, HYDIN, ICA1, ID3, IFI27L1, IFT52, IGF1, IGF2R, IGFBP7, IGFN1, IGHMBP2, IGLL5, IL12RB1, IL33, IMPA2, IMPDH2, INKA2, INTS2, IP6K3, IQCK, IRAK1BP1, IREB2, IRF2BP2, ISLR2, ITGB1BP2, ITGB7, ITM2B, ITPK1, IWS1, JCHAIN, KANTR, KATNAL2, KCNA7, KCNJ12, KCTD12, KIAA1191, KIF18B, KIF1C, KIT, KLF3, KLHL31, KLHL34, KLHL4, KPNA6, KYNU, LAMB1, LAMP1, LCN10, LDB3, LDHD, LDLRAP1, LEPR, LETM2, LGALS9, LGI4, LHFPL2, LHFPL6, LILRA6, LMBR1, LMO2, LOC102723407, LRATD1, LRFN4, LRRC2, LRRFIP2, LXN, LYZ, MAGEH1, MAMDC2, MAML1, MAN1C1, MAN2B1, MANBA, MAP4, MAPT, MAST2, MASTL, MB21D2, MBD2, MBTPS2, MCCC2, MDFIC, MED13, MEDAG, MFAP2, MFAP4, MFN1, MFN2, MGP, MIA3, MIER2, MIF, MIMS1, MINDY3, MLEC, MMP24OS, MMUT, MRAP2, MRPL27, MRPS18B, MRPS30, MSC, MSRB2, MT-ND1, MTARC2, MTHFD1, MXI1, MYH14, MYL6, MYPN, MZB1, NAA25, NAALADL1, NACC2, NALF2, NCEH1, NCF2, NCF4, NCKAP1, NDUFS1, NDUFS6, NDUFV1, NEBL, NECAP2, NHERF2, NHSL2, NINJ2, NKAIN3, NLRP12, NLRX1, NMNAT1, NNT, NOP16, NPAS2, NPC2, NPIPB11, NPIPB6, NQO1, NREP, NSUN3, NSUN4, NT5DC2, NUPR1, OGDH, OMD, OPA1, ORC6, OXCT1, P2RY2, P4HA1, P4HA2, PACSIN3, PAK2, PAK6, PALLD, PALM, PATJ, PCCB, PCDH7, PCDHAC1, PCLO, PCNX1, PCOLCE, PCOLCE2, PCYT1A, PDE5A, PDHB, PDHX, PDIA4, PDP1, PEX5, PFKFB2, PGLS, PLAT, PLPP5, PMPCA, PNMA2, POF1B, POLR1A, POLR3H, POSTN, POU6F1, PPARGC1A, PPARGC1B, PPIB, PPM1K, PPP1R14B, PPP1R3F, PRCP, PRELID1, PRKAG2, PRKD3, PRMT1, PROB1, PRRT1, PTCD3, PTGER2, PTGER4, PTHLH, PTK7, PTP4A3, PTPN5, PUDP, PVR, PXDC1, PYCARD, QARS1, QPCT, R3HDM1, RAB11FIP1, RAB31, RAB34, RAB3A, RAB5C, RABL2A, RACK1, RASSF2, RBMX, RELL1, RELN, RERGL, RETREG3, RIN1, RNASE4, RNF157, RNF19B, RNF40, RNF8, RPL13, RPL18A, RPL23, RPL29, RPL3, RPL3L, RPL7, RPL7A, RPLP0, RPS15, RPS19, RPS3, RPS8, RPS9, RTL9, S100A11, S100A4, S100A8, S100A9, SALL1, SAR1B, SASS6, SBK3, SCUBE3, SDCCAG8, SDHA, SEC14L6, SEC24D, SELL, SEMA3A, SERP1, SERPINA1, SERPINB1, SERPINE2, SERPINF1, SERPINH1, SERTAD4, SESN3, SGPP2, SGTA, SHISA9, SHROOM3, SIK3, SKAP2, SKIC2, SLC10A3, SLC12A5, SLC22A15, SLC25A22, SLC25A23, SLC2A4, SLC30A3, SLC35F1, SLC37A2, SLC38A1, SLC41A1, SLC66A3, SMC2, SMG6, SMIM14, SMNDC1, SMOC1, SMPD4, SMYD1, SNCAIP, SNN, SNX2, SNX22, SORT1, SOX13, SPAG4, SPRED3, SPRYD4, SPSB1, SRPX2, SS18, SSR2, STARD7, STIP1, STRIP2, SUCLA2, SULF2, SULT1C2, SURF4, SYNE1, SYNPO, SYNPO2, TAB3, TAFA2, TAGLN2, TARS1, TASOR, TBKBP1, TBXA2R, TCEAL2, TCF3, TCP11L2, TEAD3, TEX2, TFF3, TFPI2, THOC5, TIMM17A, TIMP1, TLR4, TM7SF3, TMEM11, TMEM143, TMEM176A, TMEM176B, TMEM35B, TMEM87A, TMEM87B, TMEM91, TMEM94, TMSB10, TMSB4X, TNFRSF1B, TNFRSF4, TNNI1, TOMM40, TRIM47, TRIM54, TSC2, TSPAN17, TTC3, TTC39A, TUBG1, TUG1, TULP3, TULP4, TXNDC5, TXNL4B, UBA52, UBAC1, UBAP2L, UBE2J1, UBN2, UBP1, UBR3, USP10, USP5, USP54, USP7, VDAC1, VDR, VIM, VNN1, VNN2, VPS29, VPS8, VSIG10L, VTI1B, VWA5A, VXN, WDR31, WDR43, WDR62, WWP2, WWTR1, XBP1, XPO5, XPO7, XRN1, YPEL5, ZBTB5, ZC3H12C, ZDHHC20, ZFAND3, ZFAND4, ZFP3, ZFP36L1, ZFPM2, ZKSCAN2, ZNF106, ZNF138, ZNF141, ZNF41, ZNF491, ZNF596, ZNF629, ZNF691, ZNF800, ZNF808, ZNF841, ZNF865, ZNG1A, ZNG1F, ZSCAN16
